Paper: PMC7302147
Gene lists read by software from the paper's tables and supplementary files (Rummagene). Names were converted to human gene symbols, whatever the organism studied; row order is not kept.

Column: 10020_2020_185_MOESM1_ESM.docx-0-Table_S1_Differentially_expressed_m6A_modification_related_genes_were_identified_in_tumor_tissues_when_compared_with_normal_tissues
Caption: Out of the 2**1**  Additional file 1: Table S1. Differentially expressed m6A RNA methylation regulators were identified in tumor tissues when compared with normal tissues
Genes (19): ALKBH5, FMR1, HNRNPA2B1, HNRNPC, IGF2BP1, IGF2BP2, IGF2BP3, LRPPRC, METTL16, METTL3, RBM15, VIRMA, WTAP, YTHDC1, YTHDC2, YTHDF1, YTHDF2, YTHDF3, ZC3H13
